Paper: PMC6356696
Gene lists read by software from the paper's tables and supplementary files (Rummagene). Names were converted to human gene symbols, whatever the organism studied; row order is not kept.

Column: nutrients-11-00090.nxml--Gene
Caption: significant associations at p < 5 × 10−8 are presented in Table 3 and **Table 4**  GWAS results for the association between bilirubin concentrations and the top-ranked SNPs (at the GWAS level: p < 5 × 10−8) in womenUGT1A1UGT1A6 3UGT1A6UGT1A10__
Genes (6): CBLN2, UGT1A1, UGT1A6, UGT1A10, UGT1A8, MROH2A
